Source: Rummagene, which extracts columns of genes from supplementary tables. Genes are given as human symbols even where the study used another organism, and not in the table's order.

Genes (5): ABCB8 ACAT1 ACBD5 DNAJB11 DVL3
Column: 12276_2024_1320_MOESM1_ESM.pdf-5-Unnamed_0

Genes (15): APC ARID1A ATM CDKN2A CTNNB1 ERBB2 KEAP1 MET MUC4 PIK3CA RB1 SETD2 SMARCA4 STK11 TP53
Column: 12276_2024_1320_MOESM1_ESM.pdf-6-Unnamed_1

Genes (21): ALDH7A1 BKGD CTTN CUL5 FLOT1 ING3 MTAP MYO1G OGDH PRKAR2B PYROXD2 RFC2 SFXN3 SLC25A13 SMARCA2 TRIM27 TUSC3 VPS11 VPS41 ZER1 ZYX
Column: 12276_2024_1320_MOESM1_ESM.pdf-6-Unnamed_2

Genes (23): AATF ACACA AGAP2 CDK12 CHD8 CWC25 DDX52 ERBB2 FBXL20 GRB7 GZMH IKZF3 LASP1 METTL3 MIEN1 OS9 RAB2B SFTPA2 STXBP6 SUPT16H TOX4 ZCCHC24 ZMIZ1
Column: 12276_2024_1320_MOESM1_ESM.pdf-6-Unnamed_3

Genes (25): DIS3L2 ECPAS EIF4B ERBB2 FIBP FKBP5 GAL3ST4 GALK2 GCN1 GFPT1 GNA14 GNS HPF1 IRF2BPL IRS2 ISCU KEAP1 KIRREL1 KRAS L3HYPDH LRATD2 MAP1S MCU MSTO1 NHSL3
Column: 12276_2024_1320_MOESM1_ESM.pdf-6-DIABLO

Genes (6): PGAM5 PIK3CA PNPT1 PSAT1 PSPH PVALB
Column: 12276_2024_1320_MOESM1_ESM.pdf-7-PDCL3

Genes (9): ABI3 ACACA CDK12 ERAL1 ERBB2 FBXL20 GAS7 GRB7 MRC2
Column: 12276_2024_1320_MOESM1_ESM.pdf-9-SNX29

Genes (9): C3 CLPP FUT3 NAPG NDUFV2 PTPRM RAB12 RAB31 SMCHD1
Column: 12276_2024_1320_MOESM1_ESM.pdf-9-MYOM1

Genes (10): RB1 RBM28 RNASEH2A RSF1 SAT2 SEC16A SETD2 SMARCA4 SNX27 TESC
Column: 12276_2024_1320_MOESM1_ESM.pdf-9-RAB9A

Genes (11): CTNNB1 ERBB2 KEAP1 KRAS MET MUC4 PIK3CA RB1 SETD2 SMARCA4 STK11
Column: 12276_2024_1320_MOESM1_ESM.pdf-10-Unnamed_0

Genes (12): CRNKL1 ESF1 HOMER3 MAP1S RPL36 SH2D3A SH3GL1 SLC1A5 STAP2 TRPM4 TUBB4A UCKL1
Column: 12276_2024_1320_MOESM1_ESM.pdf-10-Unnamed_1

Genes (11): TLR7 TM7SF3 TNFAIP8 TRAF2 TXNRD2 UBR4 UNC13B VAV1 VPS35 WDR55 WDR59
Column: 12276_2024_1320_MOESM1_ESM.pdf-10-TFCP2

Genes (5): FOXO3 PDPK1 PTPN11 SHC1 YWHAE
Column: 12276_2024_1320_MOESM1_ESM.pdf-11-Neurotrophin

Genes (7): AKT1 CRK PPP1R3A PRKACA PRKCI RHEB SHC1
Column: 12276_2024_1320_MOESM1_ESM.pdf-11-Insulin

Genes (7): MAP2K4 MAP2K7 MAPK9 PRKACA RASA1 STK3 TAOK3
Column: 12276_2024_1320_MOESM1_ESM.pdf-11-MAPK

Genes (10): ABL1 AKT1 AKT3 ALK APC AR ATM AXL BRAF BRCA1
Column: 12276_2024_1320_MOESM2_ESM.xlsx-Table_S4-Supplementary_Table_4_Types_of_DNA_targeted_sequencing_of_known_driver_genes

Genes (10): BRCA2 CCND1 CDH1 CDK4 CDK6 CDKN2A CEBPA CSF1R CTNNB1 DDR2
Column: 12276_2024_1320_MOESM2_ESM.xlsx-Table_S4-Unnamed_1

Genes (10): EGFR ERBB2 ERBB3 ERBB4 ERG ESR1 ETV1 ETV4 ETV5 EZH2
Column: 12276_2024_1320_MOESM2_ESM.xlsx-Table_S4-Unnamed_2

Genes (10): FANCA FANCC FANCF FANCG FBXW7 FGFR1 FGFR2 FGFR3 FGFR4 FLT3
Column: 12276_2024_1320_MOESM2_ESM.xlsx-Table_S4-Unnamed_3

Genes (10): FOXL2 GNA11 GNAQ GNAS HNF1A HRAS IDH1 IDH2 JAK1 JAK2
Column: 12276_2024_1320_MOESM2_ESM.xlsx-Table_S4-Unnamed_4

Genes (10): JAK3 KDR KIT KRAS MAP2K1 MAP2K2 MAP2K4 MET MLH1 MPL
Column: 12276_2024_1320_MOESM2_ESM.xlsx-Table_S4-Unnamed_5

Genes (10): MTOR MYC MYCN NOTCH1 NPM1 NRAS NTRK1 NTRK2 NTRK3 PDGFRA
Column: 12276_2024_1320_MOESM2_ESM.xlsx-Table_S4-Unnamed_6

Genes (8): PIK3CA SMARCB1 SMO SRC STK11 TP53 VHL WT1
Column: 12276_2024_1320_MOESM2_ESM.xlsx-Table_S4-Unnamed_7

Genes (27): ACAA1 ACAD8 ACTA1 ADCY9 ALDH2 AURKA CCL2 CD19 CD28 COL1A1 FN1 HLA-A HLA-DRA IDO1 IFNG IL10 JAG1 MKI67 NDUFS3 NKG7 NOS3 PDCD1 SLC19A1 SNAI1 TBX21 TGFBR1 VEGFA
Column: 12276_2024_1320_MOESM2_ESM.xlsx-Table_S5-Unnamed_1

Genes (31): ACAA2 ACADS ADK ALDH3A2 ARG1 BRCA2 CCL7 CCNA2 CD160 CD274 CD40 COL1A1 COL1A2 ESCO2 GZMA HLA-B HLA-DRB1 IL2 ITK ITPR3 KDR MRC1 MRTO4 MS4A1 NOTCH3 SMAD7 SNAI2 TGFB1 TNNI2 UQCRB VEGFB
Column: 12276_2024_1320_MOESM2_ESM.xlsx-Table_S5-Unnamed_2

Genes (31): ACADL ACOX2 AK1 CCL8 CCP110 CD244 CD3D CD40LG CETN3 COL1A2 COL5A1 CTLA4 FLT1 GZMB HK1 HLA-C HLA-DMA IL10 MSR1 MYL1 NDUFS2 NOTCH2 PDK2 TGFB1 TGFB2 TMEM97 TNFRSF13C TNFRSF4 TOP2A TWIST1 VEGFC
Column: 12276_2024_1320_MOESM2_ESM.xlsx-Table_S5-Unnamed_3

Genes (31): ACADM ACOX3 ACTA2 APH1A B2M CCNB2 CD163 CD3E CDK2 CENPE COL4A1 CR2 CYBB ENTPD3 HLA-DPA1 ICOS IL21 LAG3 NCR1 PC PDGFC PRF1 RRM2B RRP9 SDHA SMURF2 TGFB3 TNNC1 TWIST2 VCAM1 XCL1
Column: 12276_2024_1320_MOESM2_ESM.xlsx-Table_S5-Unnamed_4

Genes (31): ACOT8 ADCY9 ALG1 CCND1 CCR2 CD3G CENPA CKS2 COL3A1 COMT CSF1R CXCL8 FGF2 GZMK HES1 HLA-DPB1 IL22 KLRC2 PDCD1LG2 PES1 POLR2C PTGS2 SMURF1 TAP1 TBX21 TNFRSF17 TNFRSF9 TNNC2 UQCRC1 VWF ZEB1
Column: 12276_2024_1320_MOESM2_ESM.xlsx-Table_S5-Unnamed_5

Genes (30): ACOX1 ADI1 BIRC5 BMPR2 BTLA CCND1 CCNE1 CD27 CDH5 CXCR2 DCLRE1B FAP GOT2 HLA-DMB IL4I1 KLRK1 MIF MVK MYH3 NCOR2 NDUFA9 RRM2B STAT4 TAP2 TFB2M TNFRSF13B VTN XCR1 ZAP70 ZEB2
Column: 12276_2024_1320_MOESM2_ESM.xlsx-Table_S5-Unnamed_6

Genes (28): ACSL1 ADK AURKA CANT1 CD22 CD226 CD80 CDC20 CDH2 CSF1R DNMT1 EXOSC5 FLT1 FZD1 GNLY HAVCR2 HLA-DQB1 IL12RB2 IL6 LGALS7 LRP1 MMRN1 MYL11 NDUFS4 PRKAB1 SIGLEC1 SKIL TAPBP
Column: 12276_2024_1320_MOESM2_ESM.xlsx-Table_S5-Unnamed_7

Genes (23): ACADS AK1 ALDH3A2 AURKB CD248 CD68 CD79A CD86 CSF1 DONSON ENG FASLG GZMH HLA-DQA1 IPO4 LGALS9 NDUFS1 PGF PLK1 PSEN2 SKI TIGIT TNNT3
Column: 12276_2024_1320_MOESM2_ESM.xlsx-Table_S5-Unnamed_8

Genes (22): ACVR1 ALDH2 CD28 CD40LG CD79B CIITA CLEC14A COL6A1 CXCL5 E2F1 EED FZD7 GNLY LAMA3 MIX23 NDUFA2 NDUFAF4 STXBP1 TBX21 TNNT2 TTK VSIR
Column: 12276_2024_1320_MOESM2_ESM.xlsx-Table_S5-Unnamed_9

Genes (21): ALDH3A2 BLK CASQ2 CD5 CD83 COL6A2 CPT2 DTX1 EOMES GINS1 IFNG KDR LAMB3 MMRN2 MYBL2 NDUFS8 NOC4L PARN PMEPA1 PRC1 VSIR
Column: 12276_2024_1320_MOESM2_ESM.xlsx-Table_S5-Unnamed_10

Genes (19): ACTC1 ALDH6A1 ANGPT1 BUB1 CD8A CERS2 COL6A3 CYP4A11 DLL1 FCRL5 GINS4 KIR2DL4 LAMC2 MYC NCOR2 NDC80 SDHB TNFSF4 TRAT1
Column: 12276_2024_1320_MOESM2_ESM.xlsx-Table_S5-Unnamed_11

Genes (18): ANGPT2 ARSD CD8B CXCL12 DECR1 EOMES FZD5 H2AZ1 ICOSLG KIF11 MYOM1 NNT PAX5 PHKG2 PLK1 SERPINE1 SRM TNC
Column: 12276_2024_1320_MOESM2_ESM.xlsx-Table_S5-Unnamed_12

Genes (17): ADCY9 ATP5PO BCAT2 CCNB1 ECH1 ELN FBLN1 GZMB JUNB LIG1 MAML2 MYL4 NUSAP1 PA2G4 STAP1 TEK TNFSF9
Column: 12276_2024_1320_MOESM2_ESM.xlsx-Table_S5-Unnamed_13

Genes (16): ATP5MC3 CD70 CDS1 CKS2 COL5A1 ECI1 FGFBP2 GNL3 LUM MAD2L1 MAOA MCM2 MYBPH NOTCH1 SMAD1 VWF
Column: 12276_2024_1320_MOESM2_ESM.xlsx-Table_S5-Unnamed_14

Genes (15): CDH5 CERS2 COL11A1 ELOVL5 KIF2C KLRF1 MCM2 MCM6 MFAP5 MYH7 NDUFS7 NOLC1 PSENEN SMAD6 SULT1A1
Column: 12276_2024_1320_MOESM2_ESM.xlsx-Table_S5-Unnamed_15

Genes (12): ALDH2 ATP5F1A CERS4 FABP1 MCM4 MKI67 MMP3 MYH8 PPP1R15A SH2D1B WDR43 WNT5A
Column: 12276_2024_1320_MOESM2_ESM.xlsx-Table_S5-Unnamed_16

Genes (12): ACTN2 AURKB CANT1 COMT CUL1 FABP2 MCM5 MMP2 NCR3 NDUFV1 RABEPK TGIF1
Column: 12276_2024_1320_MOESM2_ESM.xlsx-Table_S5-Unnamed_17

Genes (11): COQ9 COX5B DPP4 FURIN HADH MCM7 NOP16 PDGFRB TNNI1 TPX2 WNT2
Column: 12276_2024_1320_MOESM2_ESM.xlsx-Table_S5-Unnamed_18

Genes (11): COX11 CRYAB DTX4 FASTKD4 HIBCH MELK PDGFRA SMAD3 SMC4 UQCRH YAP1
Column: 12276_2024_1320_MOESM2_ESM.xlsx-Table_S5-Unnamed_19

Genes (9): BUB1 COX16 DDX18 FKBP1A HMGCL MMS22L NDUFA1 SAP30 SGCG
Column: 12276_2024_1320_MOESM2_ESM.xlsx-Table_S5-Unnamed_20

Genes (9): ATP5F1C CENPF CTPS2 HRC HSD17B11 MAP3K7 NAA38 NIP7 PPARD
Column: 12276_2024_1320_MOESM2_ESM.xlsx-Table_S5-Unnamed_21

Genes (9): ATP5F1B BMPR1A DCXR IDH1 KAT2A NASP RACGAP1 TNNT1 WDR74
Column: 12276_2024_1320_MOESM2_ESM.xlsx-Table_S5-Unnamed_22

Genes (9): BYSL CENPE COX7B CTNNB1 DES DGAT1 HEYL ME1 NUDT21
Column: 12276_2024_1320_MOESM2_ESM.xlsx-Table_S5-Unnamed_23

Genes (9): DHRS7B HIPK2 HSPD1 KIF23 MGLL MYOZ1 NUP205 SDHD SKP1
Column: 12276_2024_1320_MOESM2_ESM.xlsx-Table_S5-Unnamed_24

Genes (9): CYCS ENTPD3 KLF10 MLYCD ORC6 PLK4 RBX1 RYR1 UBE2C
Column: 12276_2024_1320_MOESM2_ESM.xlsx-Table_S5-Unnamed_25

Genes (9): BMP2 CSRP3 FAAH MCM6 NDUFA6 NOP2 PCBD1 PCNA TCF7L2
Column: 12276_2024_1320_MOESM2_ESM.xlsx-Table_S5-Unnamed_26

Genes (9): ADAM12 ARRB1 ENG FAH MCM3 NDUFAB1 PLK4 PPAN RETSAT
Column: 12276_2024_1320_MOESM2_ESM.xlsx-Table_S5-Unnamed_27

Genes (9): APC ATP2A1 COX8A GCAT LFNG NOP56 POLE PTTG1 S100A10
Column: 12276_2024_1320_MOESM2_ESM.xlsx-Table_S5-Unnamed_28

Genes (9): ACO2 CDK1 CKM GDPD1 PPM1A PRIM2 PRKCA RCL1 SUCLG1
Column: 12276_2024_1320_MOESM2_ESM.xlsx-Table_S5-Unnamed_29

Genes (9): ATP5MC1 DTX2 GGT7 KIF4A NPM1 RAD51AP1 SVIL VNN1 XIAP
Column: 12276_2024_1320_MOESM2_ESM.xlsx-Table_S5-Unnamed_30

Genes (9): AIMP2 CDH1 CYC1 EHHADH ESPL1 GOT2 MYOM2 RFC2 ST3GAL6
Column: 12276_2024_1320_MOESM2_ESM.xlsx-Table_S5-Unnamed_31

Genes (9): ALDH9A1 FBXW11 HAGH ID1 MAD2L1 MYL6B NDUFB6 RPA2 RRP12
Column: 12276_2024_1320_MOESM2_ESM.xlsx-Table_S5-Unnamed_32

Genes (9): ATP5F1E HADHB HK1 JAG1 LEFTY2 NEK2 PPRC1 RPA3 TPM2
Column: 12276_2024_1320_MOESM2_ESM.xlsx-Table_S5-Unnamed_33

Genes (9): CDKN1C COX5A ECHS1 HSD17B8 KIF22 MYL2 NOTCH3 SUV39H1 TCOF1
Column: 12276_2024_1320_MOESM2_ESM.xlsx-Table_S5-Unnamed_34

Genes (9): ACADS CKMT2 HMMR IVD MCM5 NOTCH2 TMPO TRIM33 UQCRC2
Column: 12276_2024_1320_MOESM2_ESM.xlsx-Table_S5-Unnamed_35

Genes (9): APH1A BIN1 CA2 COX6A1 HK2 KPNA2 LCLAT1 RAB31 UBE2T
Column: 12276_2024_1320_MOESM2_ESM.xlsx-Table_S5-Unnamed_36

Genes (9): ATP5F1D CBX3 CDKN3 HES1 HSD17B10 LRAT MYH1 TJP1 WDR90
Column: 12276_2024_1320_MOESM2_ESM.xlsx-Table_S5-Unnamed_37

Genes (9): ALDH1A1 CCND1 CDC25A CDK1 COX6C ENO3 MAOA PLK1 SLC20A1
Column: 12276_2024_1320_MOESM2_ESM.xlsx-Table_S5-Unnamed_38

Genes (9): ACADVL ATP5PF CDK9 FLII FZD1 H2AX MCM3 MED14 PHB1
Column: 12276_2024_1320_MOESM2_ESM.xlsx-Table_S5-Unnamed_39

Genes (9): CDC25B FXYD1 HSD17B4 ID3 MCM4 NAGS NDUFB3 PSEN2 TOP2A
Column: 12276_2024_1320_MOESM2_ESM.xlsx-Table_S5-Unnamed_40

Genes (9): CA4 CDK4 FZD7 IDH3B MCM6 NOG PC PLK4 TPM3
Column: 12276_2024_1320_MOESM2_ESM.xlsx-Table_S5-Unnamed_41

Genes (9): ADH1C ARID4B BIRC5 CDC6 DMD DTX1 DUSP2 OGDH PDK2
Column: 12276_2024_1320_MOESM2_ESM.xlsx-Table_S5-Unnamed_42

Genes (9): ADH7 CCNB2 CCNF DLL1 IFNGR2 IGFBP3 MYBBP1A NDUFB8 PDP2
Column: 12276_2024_1320_MOESM2_ESM.xlsx-Table_S5-Unnamed_43

Genes (9): CHRNB1 FZD5 ID2 MCM5 PEMT PTS RRM2 SURF1 UTP20
Column: 12276_2024_1320_MOESM2_ESM.xlsx-Table_S5-Unnamed_44

Genes (9): COX6B1 HMGB2 LMNB1 MAML2 MAOA PLD6 PPP1CA PRMT3 SPEG
Column: 12276_2024_1320_MOESM2_ESM.xlsx-Table_S5-Unnamed_45

Genes (9): BUB1B E2F3 FARSA FHL1 HAO2 NDUFB5 NOTCH1 PNPLA4 SPTBN1
Column: 12276_2024_1320_MOESM2_ESM.xlsx-Table_S5-Unnamed_46

Genes (9): ACTN3 COXFA4 HSD17B7 KIF15 MAP3K6 PSENEN RFC3 RRM2B WWTR1
Column: 12276_2024_1320_MOESM2_ESM.xlsx-Table_S5-Unnamed_47

Genes (9): BCAR3 CHEK1 EZH2 LAS1L MCEE NDUFB1 RXRB TCAP WNT5A
Column: 12276_2024_1320_MOESM2_ESM.xlsx-Table_S5-Unnamed_48

Genes (9): ACAT2 CHEK1 COX4I1 CUL1 MYLK PUS1 SGPP2 THBS1 UBE2S
Column: 12276_2024_1320_MOESM2_ESM.xlsx-Table_S5-Unnamed_49

Genes (9): AUH COX7C FNTA HSPE1 MYL3 NSD2 SMC4 SPTLC2 WNT2
Column: 12276_2024_1320_MOESM2_ESM.xlsx-Table_S5-Unnamed_50

Genes (9): DTX4 HDAC1 HMGB3 HPGD MKI67 PYGM SLC29A2 SULT1A1 UQCRFS1
Column: 12276_2024_1320_MOESM2_ESM.xlsx-Table_S5-Unnamed_51

Genes (9): CDC20 DBF4 DCTPP1 FH LDB3 SAP30 SDHC SULT1A2 UBE2D3
Column: 12276_2024_1320_MOESM2_ESM.xlsx-Table_S5-Unnamed_52

Genes (9): ATP6V1F COX6A2 HMGCS2 LTBP2 PLK1 PPARD SUOX SUPV3L1 TACC3
Column: 12276_2024_1320_MOESM2_ESM.xlsx-Table_S5-Unnamed_53

Genes (9): ALAD COX7A2 FABP3 KAT2A KIF2C MCM2 RHOA SORD TMEM186
Column: 12276_2024_1320_MOESM2_ESM.xlsx-Table_S5-Unnamed_54

Genes (9): CDKN2C DLGAP5 GPD1 HEYL IMP4 MYL7 SUCLG1 TGFBR1 TST
Column: 12276_2024_1320_MOESM2_ESM.xlsx-Table_S5-Unnamed_55

Genes (9): ACO2 AURKB CDKN1B GRWD1 ITGB5 NDUFS6 SKP1 SMAD7 TSTD1
Column: 12276_2024_1320_MOESM2_ESM.xlsx-Table_S5-Unnamed_56

Genes (29): ACAD8 ADCY9 ALDH2 CBR1 CCL2 CD19 CD28 CDC25A CHRNA1 COL1A1 FANCC FN1 HLA-A HLA-DRA IDO1 IFNG IL10 MKI67 NDUFA7 NKG7 NOS3 PDCD1 RBX1 SNAI1 TBX21 TGFB1 UNG VEGFA VKORC1
Column: 12276_2024_1320_MOESM2_ESM.xlsx-Table_S5-Unnamed_57

Genes (31): ACAD8 ADK ALDH3A2 ARG1 CCL7 CD160 CD274 CD40 COL1A1 COL1A2 ESCO2 FH GRHPR GZMA HLA-B HLA-DRB1 IL2 ITK ITPR3 KDR MPHOSPH10 MRC1 MS4A1 NASP SMURF2 SNAI2 SSPN TCF7L2 TGFB1 TRIP13 VEGFB
Column: 12276_2024_1320_MOESM2_ESM.xlsx-Table_S5-Unnamed_58

Genes (31): ACADS ACOT2 AK1 ARRB1 CCL8 CD244 CD3D CD40LG CETN3 COL1A2 COL3A1 COL5A1 CTLA4 FLT1 GZMB H2AX HK1 HLA-C HLA-DMA IL10 MSR1 NDUFV2 PDK2 SLC19A1 SMURF1 STAG1 TGFB2 TNFRSF13C TNFRSF4 TWIST1 VEGFC
Column: 12276_2024_1320_MOESM2_ESM.xlsx-Table_S5-Unnamed_59

Genes (31): ACOX2 ACTA2 B2M BMPR2 CD163 CD3E CDK2 COL4A1 CR2 CYBB ENTPD3 G0S2 GINS2 HLA-DPA1 HMMR ICOS IL21 KCNH1 LAG3 LFNG MRTO4 NCR1 OXA1L PC PDGFC PRF1 RRM2B TGFB3 TWIST2 VCAM1 XCL1
Column: 12276_2024_1320_MOESM2_ESM.xlsx-Table_S5-Unnamed_60

Genes (31): ACOX3 ALG1 CCND1 CCR2 CD3G COL3A1 COMT CSF1R CXCL8 E2F8 FBXO5 FGF2 GJA5 GZMK HLA-DPB1 IL22 KLRC2 MDH2 NDUFC1 PDCD1LG2 POLR2C PRKCA PTGS2 SKIL TAP1 TBX21 TMEM97 TNFRSF17 TNFRSF9 VWF ZEB1
Column: 12276_2024_1320_MOESM2_ESM.xlsx-Table_S5-Unnamed_61

Genes (30): ADCY9 BRCA1 BTLA CCNE1 CD27 CDH5 CXCR2 DTX2 FAP GOT2 HLA-DMB HSP90AA1 IL4I1 KLRK1 MIF MVK MYF6 NCOR2 POLQ RRM2B RRP9 SKI STAT4 TAP2 TNFRSF13B UQCR11 VTN XCR1 ZAP70 ZEB2
Column: 12276_2024_1320_MOESM2_ESM.xlsx-Table_S5-Unnamed_62

Genes (28): ACVR1 ADI1 AURKA BCKDHB CANT1 CD22 CD226 CD80 CDH2 CSF1R EZH2 FLT1 GNLY HAVCR2 HLA-DQB1 IL12RB2 IL6 LGALS7 LRP1 MMRN1 MYBL2 MYH2 NDUFA5 PES1 PRKAB1 SIGLEC1 ST3GAL6 TAPBP
Column: 12276_2024_1320_MOESM2_ESM.xlsx-Table_S5-Unnamed_63

Genes (23): ACADS ADK AURKB CD248 CD68 CD79A CD86 CS CSF1 ENG FASLG FBXW11 GZMH HLA-DQA1 LGALS9 MAPK12 PGF PMEPA1 POLD1 RAD21 TFB2M TIGIT UROS
Column: 12276_2024_1320_MOESM2_ESM.xlsx-Table_S5-Unnamed_64

Genes (22): AK1 ATP6V1G1 CD28 CD40LG CD79B CIITA CLEC14A COL6A1 CXCL5 E2F1 EXOSC5 GNLY JAG1 LAMA3 NCOR2 PGAM2 RACGAP1 STMN1 STXBP1 TBX21 VSIR YWHAH
Column: 12276_2024_1320_MOESM2_ESM.xlsx-Table_S5-Unnamed_65

Genes (21): ALDH2 ATP5PB BLK CD5 CD83 CKS1B COL6A2 EOMES IFNG IPO4 KDR LAMB3 LDHA MMRN2 MYBL2 MYOG NOTCH3 PARN SERPINE1 SUV39H1 VSIR
Column: 12276_2024_1320_MOESM2_ESM.xlsx-Table_S5-Unnamed_66

Genes (19): ALDH3A2 ANGPT1 BUB1 CD8A CERS2 COL6A3 CRYZ FCRL5 HCCS JUNB KIR2DL4 KPNA2 LAMC2 MYH4 NDUFAF4 NOTCH2 PRIM2 TNFSF4 TRAT1
Column: 12276_2024_1320_MOESM2_ESM.xlsx-Table_S5-Unnamed_67

Genes (18): AEBP1 ALDH6A1 ANGPT2 APH1A CD8B CXCL12 E2F1 EOMES HADHB ICOSLG MSH2 NOC4L PAX5 PHKG2 PLK1 RDH16 SMAD1 TNC
Column: 12276_2024_1320_MOESM2_ESM.xlsx-Table_S5-Unnamed_68

Genes (17): ADCY9 ARSD ATP5PD CCNB1 CDKN3 CHAF1A ELN FBLN1 GZMB HBEGF HES1 INMT MYC SMAD6 STAP1 TEK TNFSF9
Column: 12276_2024_1320_MOESM2_ESM.xlsx-Table_S5-Unnamed_69

Genes (16): ATAD2 BCAT2 CCND1 CD70 COL5A1 FGFBP2 LUM MAOA MCM2 MEF2C NOLC1 PDHA1 PPP1R15A SRM UGDH VWF
Column: 12276_2024_1320_MOESM2_ESM.xlsx-Table_S5-Unnamed_70

Genes (15): CDH5 CDS1 COL11A1 FZD1 GSPT1 GSTZ1 KLRF1 MCM6 MFAP5 NDUFA8 NOS1 PA2G4 RPA1 SULT1A1 TGIF1
Column: 12276_2024_1320_MOESM2_ESM.xlsx-Table_S5-Unnamed_71

Genes (12): ALDH2 BUB3 CERS2 CNN3 DLD FURIN GNL3 IDH3B MMP3 PSEN2 SH2D1B STMN1
Column: 12276_2024_1320_MOESM2_ESM.xlsx-Table_S5-Unnamed_72

Genes (12): CANT1 CERS4 FZD7 IGFBP7 MDH1 MMP2 NCR3 NOLC1 OPA1 SMAD3 SMC1A TIPIN
Column: 12276_2024_1320_MOESM2_ESM.xlsx-Table_S5-Unnamed_73

Genes (11): CACNA1H COMT CRAT DPP4 DTX1 FKBP1A ILF3 PDGFRB SLC25A11 TK1 WDR43
Column: 12276_2024_1320_MOESM2_ESM.xlsx-Table_S5-Unnamed_74

Genes (11): ATP5ME CDC7 CDCA8 COQ9 DLL1 ETFDH GSN MAP3K7 PDGFRA RABEPK YAP1
Column: 12276_2024_1320_MOESM2_ESM.xlsx-Table_S5-Unnamed_75

Genes (9): BMPR1A CACNG1 CD36 COX11 ESPL1 FZD5 INCENP NOP16 PDHB
Column: 12276_2024_1320_MOESM2_ESM.xlsx-Table_S5-Unnamed_76

Genes (9): ATP5MF CKS1B COX16 CTNNB1 ECI2 FASTKD4 MAML2 NCAPD2 PPFIA4
Column: 12276_2024_1320_MOESM2_ESM.xlsx-Table_S5-Unnamed_77

Genes (9): CTPS2 DDX18 EXO1 HIPK2 MB NDUFB7 NOTCH1 RANBP1 SDHD
Column: 12276_2024_1320_MOESM2_ESM.xlsx-Table_S5-Unnamed_78

Genes (9): ACSL5 DCXR H2AZ1 IDH2 KLF10 MRE11 NIP7 PSENEN SPHK1
Column: 12276_2024_1320_MOESM2_ESM.xlsx-Table_S5-Unnamed_79

Genes (9): BMP2 DGAT1 HSDL2 KIF4A MTX2 SCHIP1 TFDP1 WDR74 WNT5A
Column: 12276_2024_1320_MOESM2_ESM.xlsx-Table_S5-Unnamed_80

Genes (9): BYSL CCND1 CUL1 DHRS7B ENG HMGCS1 LMNB1 MEF2D VDAC3
Column: 12276_2024_1320_MOESM2_ESM.xlsx-Table_S5-Unnamed_81

Genes (9): APC ENTPD3 HSPD1 KIF22 KPNB1 MDH1 SDHC SMTN WNT2
Column: 12276_2024_1320_MOESM2_ESM.xlsx-Table_S5-Unnamed_82

Genes (9): ATP5MC2 CD1D CDKN1A DTX4 FAAH JPT1 PLK4 PPM1A UNG
Column: 12276_2024_1320_MOESM2_ESM.xlsx-Table_S5-Unnamed_83

Genes (9): FAH GAA GCDH IMMT LBR NOP2 SAP30 SMC1A XIAP
Column: 12276_2024_1320_MOESM2_ESM.xlsx-Table_S5-Unnamed_84

Genes (9): CCNE1 CDH1 GCAT GPD2 HUS1 MDH2 PPAN PPARD TPD52L1
Column: 12276_2024_1320_MOESM2_ESM.xlsx-Table_S5-Unnamed_85

Genes (9): ALDH3A1 CDCA3 GDPD1 HSPB2 ID1 KAT2A KIF20B NOP56 SLC25A3
Column: 12276_2024_1320_MOESM2_ESM.xlsx-Table_S5-Unnamed_86

Genes (9): ASF1B ATP6V1D GGT7 HEYL LEFTY2 RCL1 SGCA SLC22A5 TOP1
Column: 12276_2024_1320_MOESM2_ESM.xlsx-Table_S5-Unnamed_87

Genes (9): BDKRB2 CDKN1C GOT2 NPM1 PDHB PDS5B POLA2 SKP1 VDAC2
Column: 12276_2024_1320_MOESM2_ESM.xlsx-Table_S5-Unnamed_88

Genes (9): ACADM AIMP2 COX7A1 HAGH RBX1 SRSF1 TDO2 TIMELESS TRIM33
Column: 12276_2024_1320_MOESM2_ESM.xlsx-Table_S5-Unnamed_89

Genes (9): COL4A2 COX7A2L FASN HELLS HK1 RAB31 RRP12 STIL TCF7L2
Column: 12276_2024_1320_MOESM2_ESM.xlsx-Table_S5-Unnamed_90

Genes (9): ABL1 ARRB1 HSD17B8 NBN PLXNB2 PPRC1 TIMM17A TJP1 UBE2S
Column: 12276_2024_1320_MOESM2_ESM.xlsx-Table_S5-Unnamed_91

Genes (9): ATP6V1E1 CTF1 DTYMK IVD LFNG PRKDC PSME1 SLC20A1 TCOF1
Column: 12276_2024_1320_MOESM2_ESM.xlsx-Table_S5-Unnamed_92

Genes (9): CDC27 CDK9 COL15A1 LCLAT1 MCM5 NDUFA3 PPARA PRKCA RAN
Column: 12276_2024_1320_MOESM2_ESM.xlsx-Table_S5-Unnamed_93

Genes (9): BARD1 DTX2 HK2 ID3 KCNH2 LRAT NCAPH2 SLC25A6 USP1
Column: 12276_2024_1320_MOESM2_ESM.xlsx-Table_S5-Unnamed_94

Genes (9): AGRN ATF5 BPHL CBX3 IDH3G MAOA NOG SPAG5 ST3GAL6
Column: 12276_2024_1320_MOESM2_ESM.xlsx-Table_S5-Unnamed_95

Genes (9): ACADVL ARID4B CDC45 FBXW11 MED14 MYO1C ODC1 PLK1 POLD3
Column: 12276_2024_1320_MOESM2_ESM.xlsx-Table_S5-Unnamed_96

Genes (9): CA6 DUT ETFA IFNGR2 JAG1 NAGS ODC1 PHB1 SIRT2
Column: 12276_2024_1320_MOESM2_ESM.xlsx-Table_S5-Unnamed_97

Genes (9): DLD ID2 MCM4 NOTCH3 PC SGCD TACC3 TIMM9 XPO1
Column: 12276_2024_1320_MOESM2_ESM.xlsx-Table_S5-Unnamed_98

Genes (9): CDK4 HCCS IDH3A KIF18B NOTCH2 PDK2 PPP1CA SFPQ SORBS1
Column: 12276_2024_1320_MOESM2_ESM.xlsx-Table_S5-Unnamed_99

Genes (9): APH1A CDC25B DUSP2 EPHX1 PDP2 SPTBN1 TIMM8B TMPO VIPR1
Column: 12276_2024_1320_MOESM2_ESM.xlsx-Table_S5-Unnamed_100

Genes (9): ATP6AP1 DLST FGF2 HES1 MYBBP1A PEMT PML SRSF1 WWTR1
Column: 12276_2024_1320_MOESM2_ESM.xlsx-Table_S5-Unnamed_101

Genes (9): BCAR3 BRCA2 CCND1 FKBP1B FMO1 GINS3 PLD6 TIMM13 UTP20
Column: 12276_2024_1320_MOESM2_ESM.xlsx-Table_S5-Unnamed_102

Genes (9): AOC3 CTCF FZD1 NOLC1 PNPLA4 PRMT3 TEAD4 THBS1 UQCRQ
Column: 12276_2024_1320_MOESM2_ESM.xlsx-Table_S5-Unnamed_103

Genes (9): ABCB7 CASQ1 FARSA FNTA KNL1 PSEN2 RRM2B SLBP UROD
Column: 12276_2024_1320_MOESM2_ESM.xlsx-Table_S5-Unnamed_104

Genes (9): CHEK2 CPT1A FZD7 HDAC1 KLF5 KMT5A MAP3K6 RXRB VDAC1
Column: 12276_2024_1320_MOESM2_ESM.xlsx-Table_S5-Unnamed_105

Genes (9): ATP5MG DTX1 KMT5A LAS1L PDLIM7 SGPP2 SLC38A1 SPC25 UBE2D3
Column: 12276_2024_1320_MOESM2_ESM.xlsx-Table_S5-Unnamed_106

Genes (9): AK1 BARD1 DLL1 LTBP2 PHB2 PUS1 SPTLC2 TRA2B UBE2L6
Column: 12276_2024_1320_MOESM2_ESM.xlsx-Table_S5-Unnamed_107

Genes (9): DCTPP1 DECR1 FZD5 HSPE1 MIF MYBL2 RHOA SULT1A1 TAGLN
Column: 12276_2024_1320_MOESM2_ESM.xlsx-Table_S5-Unnamed_108

Genes (9): MAML2 RIT1 SLC29A2 SMC3 SUCLA2 SUCLG2 SULT1A2 TGFBR1 TROAP
Column: 12276_2024_1320_MOESM2_ESM.xlsx-Table_S5-Unnamed_109

Genes (9): CPOX DCTPP1 GOT2 MEF2A NOTCH1 RNASEH2A SMAD7 SUOX TENT4A
Column: 12276_2024_1320_MOESM2_ESM.xlsx-Table_S5-Unnamed_110

Genes (9): ANKRD2 CUL3 DEK DLAT PSENEN SMS SUPV3L1 TGFB1 TMEM186
Column: 12276_2024_1320_MOESM2_ESM.xlsx-Table_S5-Unnamed_111

Genes (9): AKT2 ATP6V1H CBR3 CENPM MAPK14 SMURF2 SORD TST WNT5A
Column: 12276_2024_1320_MOESM2_ESM.xlsx-Table_S5-Unnamed_112

Genes (29): ACAD8 ADCY9 ALDH2 CCL2 CD19 CD28 COL1A1 CUL1 FN1 H2BC12 HLA-A HLA-DRA IDO1 IFNG IL10 IMP4 LAMA2 MKI67 NDUFB2 NKG7 NOS3 NTHL1 PDCD1 RAD51C SMURF1 SNAI1 TBX21 TSTD1 VEGFA
Column: 12276_2024_1320_MOESM2_ESM.xlsx-Table_S5-Unnamed_113

Genes (31): ADK ALDH3A2 ARG1 BMPR2 CBX5 CCL7 CD160 CD274 CD40 CIDEA COL1A1 COL1A2 DENND2B ESCO2 FDX1 GRWD1 GZMA HLA-B HLA-DRB1 IL2 ITK ITPR3 KDR MRC1 MS4A1 MYC SNAI2 TGFB1 VEGFB VKORC1 WNT2
Column: 12276_2024_1320_MOESM2_ESM.xlsx-Table_S5-Unnamed_114

Genes (31): ACAD8 AK1 AMD1 CCL8 CD244 CD3D CD40LG CETN3 COL1A2 COL5A1 CTLA4 DTX4 FLT1 GZMB HADHA HK1 HLA-C HLA-DMA IDI1 IFRD1 IL10 MSR1 PDK2 RFC1 SKIL TGFB2 TNFRSF13C TNFRSF4 TWIST1 UNG VEGFC
Column: 12276_2024_1320_MOESM2_ESM.xlsx-Table_S5-Unnamed_115

Genes (31): AADAT ACADS ACTA2 ATP6V1C1 B2M CBX1 CD163 CD3E CDK2 COL4A1 CR2 CYBB ENTPD3 HLA-DPA1 ICOS IL21 LAG3 MPHOSPH10 NCAM1 NCR1 PC PDGFC POLD2 PRF1 RRM2B SAP30 SKI TGFB3 TWIST2 VCAM1 XCL1
Column: 12276_2024_1320_MOESM2_ESM.xlsx-Table_S5-Unnamed_116

Genes (31): ACOX2 ACVR1 ALG1 CCND1 CCR2 CD3G CHMP1A COL3A1 COMT CSF1R CXCL8 DSCC1 FGF2 GZMK HLA-DPB1 IL22 KLRC2 MAOB PDCD1LG2 POLR2C PPARD PTGS2 REEP6 SLC19A1 SYNGR2 TAP1 TBX21 TNFRSF17 TNFRSF9 VWF ZEB1
Column: 12276_2024_1320_MOESM2_ESM.xlsx-Table_S5-Unnamed_117

Genes (30): ACOX3 BTLA CCNE1 CD27 CDH5 CXCR2 DKC1 FAP GOT2 HLA-DMB HSPH1 IL4I1 ILF3 KAT2A KLRK1 MIF MRTO4 MVK NCOR2 NDUFB4 PICK1 PMEPA1 RRM2B STAT4 TAP2 TNFRSF13B VTN XCR1 ZAP70 ZEB2
Column: 12276_2024_1320_MOESM2_ESM.xlsx-Table_S5-Unnamed_118

Genes (28): ADCY9 APEX1 AURKA CANT1 CD22 CD226 CD80 CDH2 COL6A3 CSF1R DEPDC1 FLT1 GNLY HAVCR2 HEYL HLA-DQB1 IL12RB2 IL6 LGALS7 LRP1 MMRN1 NCOR2 PRKAB1 SIGLEC1 TAPBP TMEM97 UQCR10 YTHDC1
Column: 12276_2024_1320_MOESM2_ESM.xlsx-Table_S5-Unnamed_119

Genes (23): ACADS ADI1 AURKB CCNT1 CD248 CD68 CD79A CD86 CRAT CSF1 DCK ENG ETFDH FASLG GZMH HLA-DQA1 LGALS9 NSDHL PGF RRP9 SERPINE1 SKP1 TIGIT
Column: 12276_2024_1320_MOESM2_ESM.xlsx-Table_S5-Unnamed_120

Genes (22): ADIPOR2 ADK CD28 CD40LG CD79B CDKN2C CIITA CLEC14A COL6A1 CXCL5 DMPK E2F1 GNLY GPX4 JUNB LAMA3 PES1 RBX1 STXBP1 TBX21 TGFB1 VSIR
Column: 12276_2024_1320_MOESM2_ESM.xlsx-Table_S5-Unnamed_121

Genes (21): ACSL4 AK1 ATRX BLK CD5 CD83 COL6A2 EOMES IFNG KDR LAMB3 MMRN2 MYBL2 MYC MYH11 PARN PDHX SMAD1 TCF7L2 TFB2M VSIR
Column: 12276_2024_1320_MOESM2_ESM.xlsx-Table_S5-Unnamed_122

Genes (19): ACSS1 ALDH2 ANGPT1 ARRB1 BUB1 CD8A CERS2 COL6A3 EXOSC5 FCRL5 KIR2DL4 LAMC2 LIG3 MFN2 MYH9 SMAD6 TCF19 TNFSF4 TRAT1
Column: 12276_2024_1320_MOESM2_ESM.xlsx-Table_S5-Unnamed_123

Genes (18): AIFM1 ALDH3A2 ANGPT2 CD8B CXCL12 ENO3 EOMES ICOSLG IGF1 IPO4 LFNG NUP50 PAX5 PHKG2 PLK1 PPP1R15A RAD1 TNC
Column: 12276_2024_1320_MOESM2_ESM.xlsx-Table_S5-Unnamed_124

Genes (17): ACAA2 ADCY9 ALDH6A1 CCNB1 CKB ELN FBLN1 GZMB IDH3G LBR NDUFAF4 PRKCA SLC7A5 STAP1 TEK TGIF1 TNFSF9
Column: 12276_2024_1320_MOESM2_ESM.xlsx-Table_S5-Unnamed_125

Genes (16): ARSD CD70 COL5A1 DTX2 ETFB FGFBP2 FST FURIN LGALS1 LUM MAOA MCM2 NBN NOC4L RBL1 VWF
Column: 12276_2024_1320_MOESM2_ESM.xlsx-Table_S5-Unnamed_126

Genes (15): BCAT2 CDH5 COL11A1 COX11 GPX3 KLRF1 MCM6 METAP1 MFAP5 MYC NUMA1 PTTG1 SMAD3 ST3GAL6 SULT1A1
Column: 12276_2024_1320_MOESM2_ESM.xlsx-Table_S5-Unnamed_127

Genes (12): ALDH2 ALDOA CDS1 ECHS1 FBXW11 FKBP1A MMP3 PVALB RAD54L SH2D1B SRM UBR7
Column: 12276_2024_1320_MOESM2_ESM.xlsx-Table_S5-Unnamed_128

Genes (12): ACSM3 CANT1 CERS2 EFNA5 JAG1 MAP3K7 MMP2 NCR3 PA2G4 PMPCA POLE4 PTP4A3
Column: 12276_2024_1320_MOESM2_ESM.xlsx-Table_S5-Unnamed_129

Genes (11): ATP6V0B BMPR1A CERS4 DPP4 GNL3 ITGB1 LTC4S NOTCH3 PDGFRB PRP4K TUBG1
Column: 12276_2024_1320_MOESM2_ESM.xlsx-Table_S5-Unnamed_130

Genes (11): COMT CTCF CTNNB1 D2HGDH HSPB8 NOLC1 NOTCH2 PDGFRA SLC25A5 UCK2 YAP1
Column: 12276_2024_1320_MOESM2_ESM.xlsx-Table_S5-Unnamed_131

Genes (9): ACHE ADSL APH1A ARID4A CNOT9 COQ9 DLST HIPK2 WDR43
Column: 12276_2024_1320_MOESM2_ESM.xlsx-Table_S5-Unnamed_132

Genes (9): CHRNG COX11 COX15 CUL1 HES1 KLF10 RABEPK SUCLA2 TUBB
Column: 12276_2024_1320_MOESM2_ESM.xlsx-Table_S5-Unnamed_133

Genes (9): BMP2 CCND1 COX16 CYB5A NOP16 PKIA SDHA SMC6 UPF1
Column: 12276_2024_1320_MOESM2_ESM.xlsx-Table_S5-Unnamed_134

Genes (8): ALAS1 CTPS2 DR1 ENG FASTKD4 FZD1 NAV2 ZW10
Column: 12276_2024_1320_MOESM2_ESM.xlsx-Table_S5-Unnamed_135

Genes (9): APC DCXR DDX18 HDAC5 MNAT1 OSTC PA2G4 PSEN2 SLC25A4
Column: 12276_2024_1320_MOESM2_ESM.xlsx-Table_S5-Unnamed_136

Genes (9): ATP6AP1 CPT1A DGAT1 FZD7 GLUL NIP7 PPM1A SMC2 SSRP1
Column: 12276_2024_1320_MOESM2_ESM.xlsx-Table_S5-Unnamed_137

Genes (9): CLU CYP4A22 DHRS7B DTX1 NAP1L1 RBM14 SLC25A20 WDR74 XIAP
Column: 12276_2024_1320_MOESM2_ESM.xlsx-Table_S5-Unnamed_138

Genes (9): ACSL1 ANP32E BYSL CDH1 DLL1 ENTPD3 GABARAPL1 MTRR RPA2
Column: 12276_2024_1320_MOESM2_ESM.xlsx-Table_S5-Unnamed_139

Genes (9): AQP7 COL1A1 COX17 FAAH FZD5 HMGB3 HSPD1 ID1 SQLE
Column: 12276_2024_1320_MOESM2_ESM.xlsx-Table_S5-Unnamed_140

Genes (9): CYB5R3 CYP1A1 FAH IPO7 LEFTY2 MAML2 MRAS ORC6 PLK4
Column: 12276_2024_1320_MOESM2_ESM.xlsx-Table_S5-Unnamed_141

Genes (9): CDK4 CDKN1C GCAT NOP2 NOTCH1 PDE4DIP PRDX6 RAD21 TOMM22
Column: 12276_2024_1320_MOESM2_ESM.xlsx-Table_S5-Unnamed_142

Genes (9): ACAT1 AGL CDK4 ERP29 GDPD1 POLE PPAN PSENEN TRIM33
Column: 12276_2024_1320_MOESM2_ESM.xlsx-Table_S5-Unnamed_143

Genes (9): CDKN1A ERBB3 GGT7 H2AZ1 MRPS11 NOP56 RAB31 RASAL2 WNT5A
Column: 12276_2024_1320_MOESM2_ESM.xlsx-Table_S5-Unnamed_144

Genes (9): ATP6V0C BRMS1L CUL1 GABARAPL2 GAPDHS GOT2 HOXC10 RCL1 TJP1
Column: 12276_2024_1320_MOESM2_ESM.xlsx-Table_S5-Unnamed_145

Genes (9): CAV3 CTPS1 DHCR24 HAGH NPM1 PDK4 RPS6KA5 SLC20A1 WNT2
Column: 12276_2024_1320_MOESM2_ESM.xlsx-Table_S5-Unnamed_146

Genes (9): AIMP2 BHLHE40 CDK9 CUL4A DTX4 GAD2 HK1 RAD50 TIMM10
Column: 12276_2024_1320_MOESM2_ESM.xlsx-Table_S5-Unnamed_147

Genes (9): HSD17B8 ID3 LDHA PPP1R3C PTPRG RRP12 SAP30 SLC7A1 TRA2B
Column: 12276_2024_1320_MOESM2_ESM.xlsx-Table_S5-Unnamed_148

Genes (9): CSE1L ECI1 FOXN3 IL4I1 IVD LARGE1 NOG PPARD PPRC1
Column: 12276_2024_1320_MOESM2_ESM.xlsx-Table_S5-Unnamed_149

Paper: PMC11446976 (part 1 of 4)
